Paper: PMC8159865
Source: Rummagene, which extracts columns of genes from supplementary tables. Genes are given as human symbols even where the study used another organism, and not in the table's order.

Column: NIHMS1675457-supplement-1.pdf-3-Primer_Human
Caption: surface glycans9. To interrogate GNeo-HS interactions, biotinylated GNeo with a modified linker (GNeo-biotin; See **Supplementary Information**)
Genes (5): HS3ST3A1 HS6ST2 SULF1 KDM2B YWHAZ

Column: NIHMS1675457-supplement-1675457_Supp_Dataset5.xlsx-Sheet1-Supplementary_Data_Set_5_Gene_Candidates_Shared_among_both_the_GNeo-Saporin_and_the_GNeo-Cy5_screen_permissive_setting
Caption: STRING15 revealed clusters related to HS biosynthesis, ubiquitination, vesicle transport, microtubules, and signaling pathways **Supplementary Data Set 5**
Genes (181): FAM177B SLC26A4 CCT5 KIF9 H3C7 SPMIP5 CCDC87 PHF11 NPHP1 SKA3 CDK9 CASP7 TGFB3 GRM1 CDX2 GHRL CLEC1A IFRD1 DNAAF8 CLCC1 TMEM273 CCDC61 TUBE1 BORCS6 KANK4 COLGALT2 PARP9 B4GALNT3 ITFG1 SRMS PDK2 PGCKA1 TH DCT DDX17 SSH3 MFSD6 TAS2R4 CACNA1F RP1 MUC1 C17orf107 GABRA2 PGGHG PLOD1 TIPIN KLHL25 FOXF1 TFCP2 UCP3 NUDT3 L3MBTL4 CRISP3 ANTXR1 KANSL3 FBXO48 GREB1L THUMPD1 TLR6 SYNE1 DTX1 FCRL4 GATA1 DDX42 SH3GLB2 SERINC5 PPM1A C20orf96 MS4A8 SQSTM1 ATP6V0A4 SCRG1 METAP2 CD177 MAK16 PDE4A BARD1 TMEM141 ERLIN1 TNNC2 SURF4 LCE2A CTNND2 MIOS BCLAF3 LMNTD2 KRTAP5-9 TSG101 ANGPTL3 PPP1R14A C19orf12 RUBCN CALR3 PLAC8 RASA3 ARHGEF37 PEX7 NDST1 TIPRL SLC5A5 LAIR2 ADCK1 CARF RNF2 PGBDF C1orf198 PLA2G4C DEFB128 MBD6 NAT14 HTR3C KDM2B JAML GBP3 DIPK1C ABCG2 RHEX KCNMB4 FBXW7 ELOVL7 SELL SST DEFB124 IL1A RNF6 HAUS6 NEURL4 MUSK PROKR2 C1orf216 USP9X RPS6KL1 ADCY1 CPNE2 TRIQK ZNF154 TTC32 PLA2G3 PCSK7 ZNF121 PSMG2 TRMT1 ADRA1A FAM199X UBE2D3 PDE12 MCTS1 TAF9B CCDC81 OR2T10 KCNN4 GRK7 ADGRE1 ANO5 AKAP5 CCS EXTL3 CTH MBTPS2 USP54 SYT12 MTCH1 CRYGA CPT1C C14orf39 TBATA SLC15A4 OR52N1 ADAM11 CERKL ATP2B3 AKAP4 MSMB ZDHHC17 ELOVL2 ELL TUBB2A ETS2 BOD1 ZNF140 PLVAP
